Gene lists read by software from the paper's tables and supplementary files (Rummagene). Names were converted to human gene symbols, whatever the organism studied; row order is not kept.

Genes (5): FGFR1, EGFR, JAK2, ACE, KDR
Column: ao1c07011.nxml--Unnamed_0
Caption: are involved in the liver fibrosis process. The results demonstrated a promising binding ability (**Table 3**)  Parent Compounds and the Metabolites with the Highest Binding Scores against the Eight Protein TargetsproteinJAK-2ACEZAP KinaseTGFβR-1Kaep-1FGFR-1VEGFR2EGFR

Paper: PMC8908522
